Paper: PMC6294556
Source: Rummagene, which extracts columns of genes from supplementary tables. Genes are given as human symbols even where the study used another organism, and not in the table's order.

Column: gky1093.nxml--ALS_causative
Caption: Interestingly, our data indicate that the RNAP II/U**1**  ALS- and SMA-causative proteins in the RNAP II/U1 snRNP machineryASCC1EXOSC8HSPB1SMN1TRIP4
Genes (9): TARDBP, HNRNPA2B1, HNRNPA1, MATR3, TIA1, TAF15, VCP, EWSR1, FUS

Column: gky1093.nxml--SMA_causative
Caption: Interestingly, our data indicate that the RNAP II/U**1**  ALS- and SMA-causative proteins in the RNAP II/U1 snRNP machineryASCC1EXOSC8HSPB1SMN1TRIP4
Genes (5): EXOSC8, TRIP4, SMN1, HSPB1, ASCC1
